Paper: PMC11966988
Source: Rummagene, which extracts columns of genes from supplementary tables. Genes are given as human symbols even where the study used another organism, and not in the table's order.

Column: YRER_30_2485666.nxml-Table_1-Gene
Genes (5): SOD1, GAPDH, SIRT1, CAT, SOD2
